Paper: PMC3647707
Source: Rummagene, which extracts columns of genes from supplementary tables. Genes are given as human symbols even where the study used another organism, and not in the table's order.

Column: mjhid-5-1-e2013027.nxml--Antigen
Caption: and are showing considerable activity against both the malignant disease and the autoimmune complications. (**Table 1**)  Monoclonal antibodies for chronic lymphocytic leukemiaCD20CD52CD23CD37CD22CD80
Genes (5): CD22, CD37, CD52, CD80, FCER2
